Paper: PMC12350426 (part 1 of 2)
Gene lists read by software from the paper's tables and supplementary files (Rummagene). Names were converted to human gene symbols, whatever the organism studied; row order is not kept.

Column: 210_2025_Article_3925.nxml-Table_1-Targets
Genes (26): ACTB, AKT1, ALB, CASP8, CDKN1A, COL7A1, CXCL8, HFE, HPRT1, IL18, IL1A, IL1B, IL7R, LMNA, MAPK1, MDM2, MMP2, NOTCH3, PTGS2, SERPINE1, TGFB1, TLR4, TNF, TP53, TTN, XIAP

Column: 210_2025_3925_MOESM1_ESM.xlsx-Sheet1-Genes
Genes (657): A2M, ABCA4, ABCB1, ABL1, ACAT1, ACE, ACTB, ACTN4, ADA, ADAMTS13, ADGRV1, ADIPOQ, AFF2, AFP, AGRN, AGT, AGTR1, AHI1, AHSG, AIRE, AKT1, AKT3, ALB, ALDH3A2, ALG1, ALG2, ALK, ALMS1, ALOX5, AMMECR1, ANKFY1, ANLN, APOA1, APOB, APOE, APOH, APOL1, APTX, ARHGAP24, ARHGAP31, ARHGDIA, ARL13B, ARL6, ARSB, ARSG, ASAH1, ASTN2, ATM, ATP6V0A2, AVIL, AVPR2, AXDND1, AXIN2, B2M, BAP1, BARD1, BBIP1, BBS1, BBS10, BBS12, BBS2, BBS4, BBS5, BBS7, BBS9, BCS1L, BIVM-ERCC5, BMP4, BRAF, BRCA1, BRCA2, C1S, C3, C4A, CARD14, CASK, CASP10, CASP8, CASR, CC2D2A, CCDC28B, CCL13, CCL2, CCND1, CCND2, CCNH, CCR6, CD151, CD2, CD27, CD2AP, CD4, CD40, CD40LG, CD46, CD79A, CD80, CDC42, CDH23, CDH3, CDK4, CDKN1A, CDKN1B, CDKN1C, CDKN2A, CEP19, CEP290, CERS3, CETP, CFAP418, CFB, CFC1, CFH, CFHR1, CFHR2, CFHR3, CFHR5, CFI, CFL1, CFTR, CGA, CHD4, CHD7, CHST14, CHST3, CLCF1, CLCN5, CLDN14, CLRN1, CLU, CMIP, COL1A1, COL1A2, COL4A1, COL4A2, COL4A3, COL4A4, COL4A5, COL4A6, COL5A1, COL5A2, COL7A1, COQ2, COQ6, COQ8A, COQ8B, COX10, COX15, CP, CRB2, CREBBP, CRP, CRYAA, CSF3, CTLA4, CTNNA1, CTNNB1, CTNS, CTSL, CUBN, CUL4B, CXCL8, CXCR4, CYLD, DAAM2, DAG1, DARS2, DCLRE1C, DCTN1, DDC, DES, DGAT1, DGCR2, DGKE, DGUOK, DHX37, DICER1, DKC1, DLD, DLL4, DNAH8, DNMT3A, DOCK8, DSE, DSP, DYM, DYNC2H1, DYNC2I1, ECE1, EDAR, EDN1, EDNRA, EDNRB, EGF, EGFR, ELANE, ELN, EMP2, ENG, ENTPD5, EOGT, EP300, EPO, ERCC1, ERCC2, ERCC3, ERCC4, ERCC5, ERCC6, ERCC8, ERF, EVC, EVC2, EXT1, EYA1, EZH2, F2, F3, F5, FAS, FASLG, FASTKD2, FAT1, FBN1, FBXL4, FCN3, FGA, FGF10, FGF2, FGFR3, FLNA, FLT3, FN1, FOXP3, FOXRED1, GALC, GALNS, GAMT, GAPVD1, GATA2, GATA3, GATA4, GH1, GJB6, GLA, GLB1, GLI1, GNRH1, GNS, GON7, GP1BA, GP1BB, GP9, GPAM, GPC3, GPC4, GPC5, GPT, GREM1, GSN, GTF2I, GUCA2B, GUSB, H1-4, H2AC18, HDAC4, HELLS, HFE, HGSNAT, HLA-A, HLA-B, HLA-DQA1, HLA-DQB1, HLA-DRB1, HNF1B, HP, HPRT1, HRAS, HSD11B2, HSPG2, HYLS1, IARS2, IDH1, IDH2, IDS, IDUA, IFIH1, IFNG, IFT140, IFT172, IFT27, IFT43, IFT56, IFT57, IFT74, IFT80, IGF1, IGF2, IGFBP3, IKBKG, IL10, IL12RB2, IL13, IL17A, IL18, IL1A, IL1B, IL1R1, IL1RN, IL2, IL2RA, IL2RG, IL4, IL4R, IL6, IL7R, INF2, INPP5E, INS, INSR, INVS, IQCB1, ITGA3, ITSN2, JAG1, JAK1, JAK2, KANK1, KANK2, KANK4, KCNE5, KCNJ1, KDM5C, KIF7, KIRREL1, KIRREL2, KIT, KITLG, KMT2C, KMT2D, KRAS, KRTCAP3, LAGE3, LAMA1, LAMA5, LAMB2, LCAT, LEP, LEPR, LGALSL, LIFR, LIG4, LIPC, LMBR1, LMNA, LMX1B, LPL, LRBA, LRP2, LRPPRC, LRRC56, LYZ, LZTFL1, MAF, MAFB, MAGI2, MAP3K1, MAPK1, MAPT, MARS1, MBTPS2, MDM2, MED12, MEFV, MIF, MKKS, MKS1, MLXIPL, MMACHC, MME, MMP1, MMP14, MMP2, MMP9, MPO, MPV17, MPZ, MRPS34, MSR1, MSX1, MT-ATP6, MT-ATP8, MT-CO1, MT-CO2, MT-CO3, MT-CYB, MT-ND1, MT-ND2, MT-ND3, MT-ND4, MT-ND5, MT-ND6, MTFMT, MTHFR, MTOR, MVK, MYH9, MYO15A, MYO1E, MYO7A, MYO9A, NAGLU, NARS2, NCK1, NCK2, NDUFA10, NDUFA13, NDUFAF2, NDUFAF5, NDUFAF6, NDUFB11, NDUFS1, NDUFS2, NDUFS3, NDUFS4, NDUFS7, NDUFS8, NDUFV1, NECTIN1, NEXMIF, NF1, NFKB2, NFKBIA, NKX2-5, NLRC4, NLRP12, NLRP3, NOC3L, NOD2, NOS1, NOS1AP, NOS3, NOTCH1, NOTCH2, NOTCH3, NPHP1, NPHP3, NPHP4, NPHS1, NPHS2, NPPA, NR0B1, NR2E3, NR3C1, NR5A1, NRAS, NSD2, NUP107, NUP133, NUP160, NUP205, NUP37, NUP85, NUP93, OCRL, OFD1, OSGEP, PAX2, PCDH15, PDGFRB, PDSS2, PDZD7, PEX6, PGBD3, PIGN, PIK3C2A, PIK3CA, PIK3CD, PIK3R2, PKD1, PKP1, PLA2G6, PLA2G7, PLAT, PLCE1, PLCG2, PLG, PMM2, PMP22, PODXL, POLD1, POLE, POLG, POLG2, POLR1C, POMC, PON1, PPARGC1A, PRKAG2, PRKCD, PRL, PSMB8, PSTPIP1, PTEN, PTGS2, PTPN11, PTPRO, PUS3, PXDN, QRICH1, RAD51D, RAG1, RAG2, RASA1, RBP4, RBPJ, RECQL4, REN, RETN, RFXANK, RHO, RLIG1, RPGR, RPGRIP1, RPGRIP1L, RUNX2, RYR1, SAA1, SAMHD1, SCAPER, SCARB2, SCARF2, SCNN1A, SCNN1B, SCNN1G, SCO1, SCO2, SDCCAG8, SDHA, SDHAF2, SDHB, SDHC, SDHD, SERAC1, SERPINA1, SERPINC1, SERPINE1, SGPL1, SGSH, SHH, SIM1, SIX5, SLC12A1, SLC17A5, SLC19A3, SLC2A2, SLC35A2, SLC6A3, SMAD1, SMAD3, SMAD4, SMARCA2, SMARCA4, SMARCAL1, SMPD1, SNAP29, SOAT2, SOD1, SOD2, SOX9, SPINK5, SPP1, SPTAN1, SRY, STAR, STAT3, STAT4, STAT5B, SUCLA2, SUCLG1, SURF1, SYNPO, TAP2, TBC1D8B, TBCK, TBX1, TBX5, TCTN2, TET2, TF, TFRC, TGFB1, TGM1, TH, THBD, TK2, TLR4, TMEM138, TMEM216, TMEM231, TMEM67, TNF, TNFRSF1A, TNNI3, TNS2, TNXB, TP53, TP53RK, TP63, TPRKB, TREX1, TRIM32, TRIM8, TRPC6, TSC2, TSFM, TTC21B, TTC8, TTN, TTR, TWNK, U2AF1, UPF3B, USH1C, USH2A, USP7, UVSSA, VEGFA, VLDLR, VPS33A, VPS33B, VWF, WAS, WASL, WDPCP, WDR19, WDR35, WDR4, WDR45, WDR73, WDR81, WHRN, WIPF1, WNT10A, WRN, WT1, WTIP, WWOX, XIAP, XK, XPO5, YRDC, ZAP70, ZDHHC24, ZDHHC9, ZFPM2, ZNF592

Column: 210_2025_3925_MOESM2_ESM.xlsx-score_0_9-node1
Genes (413): A2M, ABCB1, ABL1, ACE, ACTB, ACTN4, ADAMTS13, ADGRV1, ADIPOQ, AFP, AGRN, AGT, AGTR1, AHI1, AHSG, AIRE, AKT1, AKT3, ALB, ALG1, ALK, ALOX5, ANLN, APOA1, APOB, APOE, APOH, APOL1, APTX, ARHGAP24, ARHGDIA, ARL13B, ARL6, ARSB, ASAH1, ATM, AXIN2, B2M, BAP1, BARD1, BBIP1, BBS1, BBS10, BBS12, BBS2, BBS4, BBS5, BBS7, BBS9, BMP4, BRAF, BRCA1, BRCA2, C1S, C3, C4A, CASP10, CASP8, CASR, CC2D2A, CCL2, CCND1, CCND2, CCNH, CD151, CD2, CD2AP, CD4, CD40, CD40LG, CD46, CD79A, CD80, CDC42, CDH23, CDH3, CDK4, CDKN1A, CDKN1B, CDKN1C, CDKN2A, CEP290, CERS3, CETP, CFB, CFC1, CFH, CFHR1, CFL1, CFTR, CGA, CHD4, CHST14, CLCF1, CLRN1, CLU, CMIP, COL1A1, COL1A2, COL4A1, COL4A2, COL4A3, COL4A4, COL4A5, COL5A1, COQ2, COQ6, COQ8A, COQ8B, COX10, COX15, CP, CREBBP, CRP, CSF3, CTLA4, CTNNA1, CTNNB1, CTSL, CUBN, CUL4B, CXCL8, CXCR4, CYLD, DAG1, DCLRE1C, DCTN1, DDC, DES, DICER1, DKC1, DLD, DLL4, DNMT3A, DOCK8, DSP, DYNC2H1, ECE1, EDN1, EDNRA, EGF, EGFR, ELANE, ELN, ENG, EP300, EPO, ERCC1, ERCC2, ERCC3, ERCC4, ERCC5, ERCC6, ERCC8, ERF, EVC, EVC2, EXT1, EYA1, EZH2, F2, F3, F5, FAS, FASLG, FAT1, FBN1, FGA, FGF10, FGF2, FGFR3, FLNA, FLT3, FN1, FOXP3, FOXRED1, GALC, GALNS, GATA3, GATA4, GH1, GLA, GLB1, GLI1, GNS, GON7, GP1BA, GP1BB, GP9, GPC3, GPC4, GPC5, GSN, H1-4, HDAC4, HFE, HGSNAT, HLA-A, HLA-B, HLA-DQA1, HLA-DQB1, HLA-DRB1, HP, HRAS, HSPG2, IARS2, IDH1, IDS, IDUA, IFNG, IFT140, IFT172, IFT27, IFT43, IFT56, IFT57, IFT74, IFT80, IGF1, IGF2, IGFBP3, IKBKG, IL10, IL12RB2, IL13, IL17A, IL18, IL1A, IL1B, IL1R1, IL2, IL2RA, IL2RG, IL4, IL4R, IL6, IL7R, INPP5E, INS, INSR, INVS, IQCB1, ITGA3, JAG1, JAK1, JAK2, KIRREL1, KIT, KITLG, KMT2C, KRAS, LAGE3, LAMA1, LAMA5, LCAT, LEP, LEPR, LIG4, LIPC, LPL, LRP2, LRPPRC, LZTFL1, MAF, MAGI2, MAP3K1, MAPK1, MAPT, MDM2, MEFV, MIF, MKKS, MKS1, MLXIPL, MME, MMP1, MMP14, MMP2, MMP9, MPO, MPZ, MT-ATP6, MT-ATP8, MT-CO1, MT-CO2, MT-CO3, MT-CYB, MT-ND1, MT-ND2, MT-ND3, MT-ND4, MT-ND5, MT-ND6, MTOR, MYO7A, NAGLU, NCK1, NCK2, NDUFA10, NDUFA13, NDUFAF2, NDUFAF5, NDUFB11, NDUFS1, NDUFS2, NDUFS3, NDUFS4, NDUFS7, NDUFS8, NDUFV1, NF1, NFKB2, NFKBIA, NKX2-5, NLRC4, NOD2, NOS1, NOS3, NOTCH1, NOTCH2, NOTCH3, NPHP1, NPHP3, NPHP4, NPHS1, NPHS2, NPPA, NR0B1, NR3C1, NR5A1, NRAS, NUP107, NUP133, NUP160, NUP205, NUP37, NUP85, OCRL, OSGEP, PCDH15, PDGFRB, PDZD7, PIK3C2A, PIK3CA, PIK3CD, PIK3R2, PKD1, PLAT, PLCG2, PLG, POLD1, POLE, POLG, POMC, PPARGC1A, PRKAG2, PRKCD, PRL, PSMB8, PSTPIP1, PTEN, PTGS2, PTPN11, RAG1, RBP4, RETN, RPGR, RPGRIP1, RPGRIP1L, RUNX2, SAA1, SCNN1A, SCNN1B, SCO1, SCO2, SDHA, SDHAF2, SDHB, SDHC, SDHD, SERPINC1, SERPINE1, SLC6A3, SMAD1, SMAD3, SMAD4, SMARCA2, SMARCA4, SMARCAL1, SMPD1, SOD1, SOD2, STAT3, SUCLA2, TCTN2, TET2, TF, TGFB1, TLR4, TMEM216, TMEM231, TNF, TNNI3, TP53, TP53RK, TTC21B, USH1C, USP7, VPS33A, WAS, WASL, WDR19, WHRN

Column: 210_2025_3925_MOESM2_ESM.xlsx-score_0_9-node2
Genes (430): ACTN4, ADGRV1, AGT, AGTR1, AHSG, AKT1, ALB, ALG2, ALMS1, APOA1, APOB, APOE, APOH, APOL1, ARHGDIA, ATM, B2M, BARD1, BBS1, BBS10, BBS12, BBS2, BBS4, BBS5, BBS7, BBS9, BMP4, BRCA1, BRCA2, C3, C4A, CASP8, CC2D2A, CCND1, CCND2, CCNH, CD2AP, CD4, CD40, CD40LG, CD46, CD80, CDC42, CDK4, CDKN1A, CDKN1B, CDKN1C, CDKN2A, CEP290, CERS3, CETP, CFB, CFH, CFHR1, CFHR2, CFHR3, CFHR5, CFI, CFL1, CFTR, CLCN5, CLU, COL1A1, COL1A2, COL4A1, COL4A2, COL4A3, COL4A4, COL4A5, COL4A6, COL5A1, COL5A2, COQ2, COQ6, COX15, CP, CREBBP, CRP, CSF3, CTLA4, CTNNA1, CTNNB1, CUBN, CUL4B, CXCL8, CXCR4, CYLD, DAG1, DCLRE1C, DKC1, DNAH8, DOCK8, DSE, DYNC2I1, EDN1, EDNRA, EDNRB, EGF, EGFR, ELANE, EP300, EPO, ERCC1, ERCC2, ERCC3, ERCC4, ERCC5, ERCC6, ERCC8, EVC2, EXT1, EYA1, EZH2, F2, F3, F5, FAS, FASLG, FBN1, FCN3, FGA, FGF2, FGFR3, FLNA, FLT3, FN1, FOXP3, GALC, GATA2, GATA3, GATA4, GLA, GLB1, GLI1, GNS, GP1BA, GP1BB, GP9, GPC3, GPC4, GPC5, GPT, GREM1, GSN, GUSB, H1-4, HDAC4, HFE, HLA-A, HLA-B, HLA-DQA1, HLA-DQB1, HLA-DRB1, HP, HRAS, HSPG2, IDH2, IDUA, IFNG, IFT140, IFT172, IFT27, IFT43, IFT56, IFT57, IFT74, IFT80, IGF1, IGF2, IGFBP3, IKBKG, IL10, IL13, IL17A, IL18, IL1A, IL1B, IL1R1, IL1RN, IL2, IL2RA, IL2RG, IL4, IL4R, IL6, IL7R, INF2, INPP5E, INS, INSR, IQCB1, ITGA3, ITSN2, JAG1, JAK1, JAK2, KANK1, KIF7, KIRREL1, KIT, KITLG, KMT2C, KMT2D, KRAS, LAGE3, LAMA1, LAMA5, LAMB2, LCAT, LEP, LEPR, LIFR, LIG4, LIPC, LMNA, LPL, LRP2, LZTFL1, MAF, MAGI2, MAP3K1, MAPK1, MAPT, MDM2, MED12, MIF, MKKS, MKS1, MLXIPL, MME, MMP1, MMP14, MMP2, MMP9, MPO, MPV17, MT-ATP8, MT-CO1, MT-CO2, MT-CO3, MT-CYB, MT-ND1, MT-ND2, MT-ND3, MT-ND4, MT-ND5, MT-ND6, MTFMT, MTOR, MYH9, MYO15A, MYO7A, NAGLU, NARS2, NCK1, NCK2, NDUFA10, NDUFA13, NDUFAF5, NDUFAF6, NDUFB11, NDUFS1, NDUFS2, NDUFS3, NDUFS4, NDUFS7, NDUFS8, NDUFV1, NECTIN1, NF1, NFKB2, NFKBIA, NKX2-5, NLRC4, NLRP3, NOD2, NOS1, NOS1AP, NOS3, NOTCH1, NOTCH2, NOTCH3, NPHP1, NPHP3, NPHP4, NPHS1, NPHS2, NPPA, NR3C1, NR5A1, NRAS, NSD2, NUP107, NUP133, NUP160, NUP205, NUP37, NUP85, NUP93, OCRL, OFD1, OSGEP, PAX2, PCDH15, PDGFRB, PDSS2, PDZD7, PIK3C2A, PIK3CA, PIK3CD, PIK3R2, PKP1, PLA2G7, PLAT, PLCE1, PLCG2, PLG, PMP22, POLD1, POLE, POLG, POLG2, POMC, PON1, PPARGC1A, PRKAG2, PRKCD, PRL, PSMB8, PSTPIP1, PTEN, PTGS2, PTPN11, PTPRO, RAD51D, RAG2, RASA1, RBPJ, REN, RETN, RFXANK, RPGR, RPGRIP1, RPGRIP1L, RUNX2, RYR1, SAA1, SAMHD1, SCNN1B, SCNN1G, SCO1, SCO2, SDHA, SDHAF2, SDHB, SDHC, SDHD, SERPINA1, SERPINC1, SERPINE1, SGSH, SHH, SIX5, SMAD1, SMAD3, SMAD4, SMARCA4, SMPD1, SOD1, SOD2, SOX4, SOX9, SPP1, SPTAN1, STAT3, STAT4, STAT5B, SUCLA2, SUCLG1, SURF1, SYNPO, TAP2, TBX5, TCTN2, TET2, TF, TFRC, TGFB1, TH, THBD, TLR4, TMEM216, TMEM231, TMEM67, TNF, TNFRSF1A, TNNI3, TP53, TP53RK, TP63, TPRKB, TRPC6, TSC2, TTC21B, TTC8, TTN, TTR, USH1C, USH2A, USP7, UVSSA, VEGFA, VLDLR, VPS33B, VWF, WAS, WASL, WDR19, WDR35, WHRN, WIPF1, WRN, WT1, WWOX, XIAP, XPO5, YRDC, ZAP70, ZDHHC9, ZFPM2

Column: 210_2025_3925_MOESM2_ESM.xlsx-string_interactions_short-node1
Genes (516): A2M, ABCA4, ABCB1, ABL1, ACAT1, ACE, ACTB, ACTN4, ADA, ADAMTS13, ADGRV1, ADIPOQ, AFP, AGRN, AGT, AGTR1, AHI1, AHSG, AIRE, AKT1, AKT3, ALB, ALG1, ALG2, ALK, ALMS1, ALOX5, AMMECR1, ANLN, APOA1, APOB, APOE, APOH, APOL1, APTX, ARHGAP24, ARHGDIA, ARL13B, ARL6, ARSB, ASAH1, ATM, ATP6V0A2, AXIN2, B2M, BAP1, BARD1, BBIP1, BBS1, BBS10, BBS12, BBS2, BBS4, BBS5, BBS7, BBS9, BCS1L, BIVM-ERCC5, BMP4, BRAF, BRCA1, BRCA2, C1S, C3, C4A, CASK, CASP10, CASP8, CASR, CC2D2A, CCDC28B, CCL13, CCL2, CCND1, CCND2, CCNH, CCR6, CD151, CD2, CD27, CD2AP, CD4, CD40, CD40LG, CD46, CD79A, CD80, CDC42, CDH23, CDH3, CDK4, CDKN1A, CDKN1B, CDKN1C, CDKN2A, CEP290, CERS3, CETP, CFB, CFC1, CFH, CFHR1, CFHR3, CFHR5, CFL1, CFTR, CGA, CHD4, CHD7, CHST14, CLCF1, CLCN5, CLRN1, CLU, CMIP, COL1A1, COL1A2, COL4A1, COL4A2, COL4A3, COL4A4, COL4A5, COL4A6, COL5A1, COL5A2, COQ2, COQ6, COQ8A, COQ8B, COX10, COX15, CP, CRB2, CREBBP, CRP, CSF3, CTLA4, CTNNA1, CTNNB1, CTSL, CUBN, CUL4B, CXCL8, CXCR4, CYLD, DAG1, DARS2, DCLRE1C, DCTN1, DDC, DES, DGAT1, DGCR2, DGKE, DGUOK, DHX37, DICER1, DKC1, DLD, DLL4, DNMT3A, DOCK8, DSP, DYNC2H1, ECE1, EDN1, EDNRA, EDNRB, EGF, EGFR, ELANE, ELN, ENG, ENTPD5, EP300, EPO, ERCC1, ERCC2, ERCC3, ERCC4, ERCC5, ERCC6, ERCC8, ERF, EVC, EVC2, EXT1, EYA1, EZH2, F2, F3, F5, FAS, FASLG, FAT1, FBN1, FGA, FGF10, FGF2, FGFR3, FLNA, FLT3, FN1, FOXP3, FOXRED1, GALC, GALNS, GATA2, GATA3, GATA4, GH1, GJB6, GLA, GLB1, GLI1, GNRH1, GNS, GON7, GP1BA, GP1BB, GP9, GPC3, GPC4, GPC5, GPT, GSN, GTF2I, GUSB, H1-4, HDAC4, HELLS, HFE, HGSNAT, HLA-A, HLA-B, HLA-DQA1, HLA-DQB1, HLA-DRB1, HP, HRAS, HSD11B2, HSPG2, IARS2, IDH1, IDH2, IDS, IDUA, IFIH1, IFNG, IFT140, IFT172, IFT27, IFT43, IFT56, IFT57, IFT74, IFT80, IGF1, IGF2, IGFBP3, IKBKG, IL10, IL12RB2, IL13, IL17A, IL18, IL1A, IL1B, IL1R1, IL1RN, IL2, IL2RA, IL2RG, IL4, IL4R, IL6, IL7R, INF2, INPP5E, INS, INSR, INVS, IQCB1, ITGA3, ITSN2, JAG1, JAK1, JAK2, KCNJ1, KDM5C, KIRREL1, KIRREL2, KIT, KITLG, KMT2C, KMT2D, KRAS, LAGE3, LAMA1, LAMA5, LAMB2, LCAT, LEP, LEPR, LIFR, LIG4, LIPC, LMBR1, LMNA, LMX1B, LPL, LRP2, LRPPRC, LZTFL1, MAF, MAGI2, MAP3K1, MAPK1, MAPT, MDM2, MED12, MEFV, MIF, MKKS, MKS1, MLXIPL, MME, MMP1, MMP14, MMP2, MMP9, MPO, MPV17, MPZ, MRPS34, MSX1, MT-ATP6, MT-ATP8, MT-CO1, MT-CO2, MT-CO3, MT-CYB, MT-ND1, MT-ND2, MT-ND3, MT-ND4, MT-ND5, MT-ND6, MTHFR, MTOR, MYH9, MYO15A, MYO1E, MYO7A, NAGLU, NCK1, NCK2, NDUFA10, NDUFA13, NDUFAF2, NDUFAF5, NDUFAF6, NDUFB11, NDUFS1, NDUFS2, NDUFS3, NDUFS4, NDUFS7, NDUFS8, NDUFV1, NF1, NFKB2, NFKBIA, NKX2-5, NLRC4, NLRP3, NOC3L, NOD2, NOS1, NOS1AP, NOS3, NOTCH1, NOTCH2, NOTCH3, NPHP1, NPHP3, NPHP4, NPHS1, NPHS2, NPPA, NR0B1, NR2E3, NR3C1, NR5A1, NRAS, NUP107, NUP133, NUP160, NUP205, NUP37, NUP85, OCRL, OFD1, OSGEP, PAX2, PCDH15, PDGFRB, PDZD7, PIK3C2A, PIK3CA, PIK3CD, PIK3R2, PKD1, PLA2G6, PLA2G7, PLAT, PLCE1, PLCG2, PLG, PODXL, POLD1, POLE, POLG, POLG2, POLR1C, POMC, PON1, PPARGC1A, PRKAG2, PRKCD, PRL, PSMB8, PSTPIP1, PTEN, PTGS2, PTPN11, PUS3, RAD51D, RAG1, RBP4, RBPJ, RECQL4, REN, RETN, RHO, RPGR, RPGRIP1, RPGRIP1L, RUNX2, SAA1, SCNN1A, SCNN1B, SCNN1G, SCO1, SCO2, SDCCAG8, SDHA, SDHAF2, SDHB, SDHC, SDHD, SERPINA1, SERPINC1, SERPINE1, SGPL1, SHH, SLC2A2, SLC6A3, SMAD1, SMAD3, SMAD4, SMARCA2, SMARCA4, SMARCAL1, SMPD1, SNAP29, SOD1, SOD2, SOX4, SOX9, SPP1, STAT3, STAT4, SUCLA2, SUCLG1, SYNPO, TCTN2, TET2, TF, TFRC, TGFB1, THBD, TLR4, TMEM138, TMEM216, TMEM231, TMEM67, TNF, TNFRSF1A, TNNI3, TP53, TP53RK, TPRKB, TRIM32, TTC21B, USH1C, USP7, VEGFA, VLDLR, VPS33A, WAS, WASL, WDR19, WDR35, WHRN, WT1

Column: 210_2025_3925_MOESM2_ESM.xlsx-string_interactions_short-node2
Genes (519): ACTN4, ADGRV1, AGT, AGTR1, AHSG, AKT1, AKT3, ALB, ALG2, ALMS1, ANLN, APOA1, APOB, APOE, APOH, APOL1, APTX, ARHGDIA, ARL13B, ARSG, ATM, ATP6V0A2, AVPR2, B2M, BARD1, BBIP1, BBS1, BBS10, BBS12, BBS2, BBS4, BBS5, BBS7, BBS9, BMP4, BRAF, BRCA1, BRCA2, C3, C4A, CASP8, CC2D2A, CCDC28B, CCL2, CCND1, CCND2, CCNH, CCR6, CD27, CD2AP, CD4, CD40, CD40LG, CD46, CD79A, CD80, CDC42, CDH3, CDK4, CDKN1A, CDKN1B, CDKN1C, CDKN2A, CEP290, CERS3, CETP, CFB, CFH, CFHR1, CFHR2, CFHR3, CFHR5, CFI, CFL1, CFTR, CHST3, CLCN5, CLRN1, CLU, COL1A1, COL1A2, COL4A1, COL4A2, COL4A3, COL4A4, COL4A5, COL4A6, COL5A1, COL5A2, COL7A1, COQ2, COQ6, COX10, COX15, CP, CREBBP, CRP, CSF3, CTLA4, CTNNA1, CTNNB1, CUBN, CUL4B, CXCL8, CXCR4, CYLD, DAAM2, DAG1, DCLRE1C, DCTN1, DGKE, DGUOK, DICER1, DKC1, DNAH8, DNMT3A, DOCK8, DSE, DYNC2I1, EDN1, EDNRA, EDNRB, EGF, EGFR, ELANE, ELN, ENG, EP300, EPO, ERCC1, ERCC2, ERCC3, ERCC4, ERCC5, ERCC6, ERCC8, EVC2, EXT1, EYA1, EZH2, F2, F3, F5, FAS, FASLG, FAT1, FBN1, FCN3, FGA, FGF10, FGF2, FGFR3, FLNA, FLT3, FN1, FOXP3, GALC, GATA2, GATA3, GATA4, GH1, GLA, GLB1, GLI1, GNRH1, GNS, GP1BA, GP1BB, GP9, GPAM, GPC3, GPC4, GPC5, GPT, GREM1, GSN, GUSB, H1-4, H2AC18, HDAC4, HELLS, HFE, HGSNAT, HLA-A, HLA-B, HLA-DQA1, HLA-DQB1, HLA-DRB1, HP, HPRT1, HRAS, HSPG2, IARS2, IDH1, IDH2, IDUA, IFIH1, IFNG, IFT140, IFT172, IFT27, IFT43, IFT56, IFT57, IFT74, IFT80, IGF1, IGF2, IGFBP3, IKBKG, IL10, IL12RB2, IL13, IL17A, IL18, IL1A, IL1B, IL1R1, IL1RN, IL2, IL2RA, IL2RG, IL4, IL4R, IL6, IL7R, INF2, INPP5E, INS, INSR, INVS, IQCB1, ITGA3, ITSN2, JAG1, JAK1, JAK2, KANK1, KANK2, KCNE5, KCNJ1, KIF7, KIRREL1, KIT, KITLG, KMT2C, KMT2D, KRAS, LAGE3, LAMA1, LAMA5, LAMB2, LCAT, LEP, LEPR, LIFR, LIG4, LIN28B, LIPC, LMNA, LPL, LRBA, LRP2, LRPPRC, LYZ, LZTFL1, MAF, MAGI2, MAP3K1, MAPK1, MAPT, MDM2, MED12, MEFV, MIF, MKKS, MKS1, MLXIPL, MME, MMP1, MMP14, MMP2, MMP9, MPO, MPV17, MSR1, MSX1, MT-ATP8, MT-CO1, MT-CO2, MT-CO3, MT-CYB, MT-ND1, MT-ND2, MT-ND3, MT-ND4, MT-ND5, MT-ND6, MTFMT, MTHFR, MTOR, MVK, MYH9, MYO15A, MYO1E, MYO7A, NAGLU, NARS2, NCK1, NCK2, NDUFA10, NDUFA13, NDUFAF5, NDUFAF6, NDUFB11, NDUFS1, NDUFS2, NDUFS3, NDUFS4, NDUFS7, NDUFS8, NDUFV1, NECTIN1, NF1, NFKB2, NFKBIA, NKX2-5, NLRC4, NLRP12, NLRP3, NOC3L, NOD2, NOS1, NOS1AP, NOS3, NOTCH1, NOTCH2, NOTCH3, NPHP1, NPHP3, NPHP4, NPHS1, NPHS2, NPPA, NR3C1, NR5A1, NRAS, NSD2, NUP107, NUP133, NUP160, NUP205, NUP37, NUP85, NUP93, OCRL, OFD1, OSGEP, PAX2, PCDH15, PDGFRB, PDSS2, PDZD7, PIK3C2A, PIK3CA, PIK3CD, PIK3R2, PKD1, PKP1, PLA2G6, PLA2G7, PLAT, PLCE1, PLCG2, PLG, PMM2, PMP22, PODXL, POLD1, POLE, POLG, POLG2, POLR1C, POMC, PON1, PPARGC1A, PRKAG2, PRKCD, PRL, PSMB8, PSTPIP1, PTEN, PTGS2, PTPN11, PTPRO, RAD51D, RAG1, RAG2, RASA1, RBP4, RBPJ, RECQL4, REN, RETN, RFXANK, RHO, RPGR, RPGRIP1, RPGRIP1L, RUNX2, RYR1, SAA1, SAMHD1, SCNN1A, SCNN1B, SCNN1G, SCO1, SCO2, SDCCAG8, SDHA, SDHAF2, SDHB, SDHC, SDHD, SERAC1, SERPINA1, SERPINC1, SERPINE1, SGSH, SHH, SIX5, SLC12A1, SLC2A2, SLC6A3, SMAD1, SMAD3, SMAD4, SMARCA2, SMARCA4, SMPD1, SOAT2, SOD1, SOD2, SOX4, SOX9, SPINK5, SPP1, SPTAN1, STAR, STAT3, STAT4, STAT5B, SUCLA2, SUCLG1, SURF1, SYNPO, TAP2, TBX1, TBX5, TCTN2, TET2, TF, TFRC, TGFB1, TH, THBD, TK2, TLR4, TMEM138, TMEM216, TMEM231, TMEM67, TNF, TNFRSF1A, TNNI3, TNXB, TP53, TP53RK, TP63, TPRKB, TRIM32, TRPC6, TSC2, TTC21B, TTC8, TTN, TTR, U2AF1, UPF3B, USH1C, USH2A, USP7, UVSSA, VEGFA, VLDLR, VPS33A, VPS33B, VWF, WAS, WASL, WDR19, WDR35, WDR4, WDR73, WDR81, WHRN, WIPF1, WNT10A, WRN, WT1, WTIP, WWOX, XIAP, XPO5, YRDC, ZAP70, ZDHHC9, ZFPM2, ZNF592
